Paper: PMC3620534
Source: Rummagene, which extracts columns of genes from supplementary tables. Genes are given as human symbols even where the study used another organism, and not in the table's order.

Column: 1471-2164-14-105-S2.xlsx-downregulated_txt-Investigated_Gene
Caption: differentiated chondrocytes and another set typical of undifferentiated MSCs, we chose 10 canonical chondrogenic (COL**2**)  Additional file 2Genes with down-regulated expression during chondrogenic differentiation. Shown is the microarray expression data for all four donors, with mean values for chondrogenic and mesenchymal cells and the enrichment ratio as log2 transformed values  Click here for file
Genes (506): BASP1, KCNMB1, FBLN5, PAWR, RBPMS2, USP53, ACOX2, FLNC, FZD2, RARA, ELN, RFTN1, RAB5C, CD74, UCHL1, GSDME, HAS2, ANLN, AXL, ELOVL6, EXOSC7, LYPD1, MICAL2, MYO1B, CLEC3B, CENPV, G6PD, DNAJC7, SLIT2, ATP6V0E2, CFL1, TP53I11, ADGRE5, TUFT1, ITGA3, RAI14, PLAAT3, ARL2BP, CCN5, LOXL4, COL12A1, YWHAH, HACD1, KRT14, HPCAL1, CALHM5, TGFBR2, MX1, TENT5B, ADCY4, TLN1, CITED2, DBNDD2, PLPP3, MAP6D1, TPD52L1, ACP2, COL14A1, DEPTOR, COL8A2, SYNJ2, ARPC1B, HOXD12, COMMD7, IGFBP6, SERPINB2, NPR3, PRKAG2, PRSS23, EFNB2, MAP1A, THBS1, MARCHF4, SEMA7A, ENDOD1, RGMB, ATP8B1, PLAAT4, ADAM19, MYH11, PRC1, MCU, ABCC3, FLOT2, TUBB6, FST, KRTAP1-5, PXDC1, NOTCH1, CCN4, NXN, SUSD2, ENTPD1, ILK, IRX3, DOP1B, COL4A2, CNN1, SGSH, SPOCD1, TRIP13, KCTD12, TRIOBP, MFAP5, KLF6, EVA1A, BACE2, FHOD3, CALD1, ITGA11, SPDL1, LASP1, GALNT10, ACTN1, ABI3BP, ARNT2, CEP55, RAB3B, FMO3, KLK1, SEPTIN11, MYL6, SLC2A5, MN1, CRIM1, CDC42EP2, LYPD6B, CLMP, NEXN, SERAC1, CARD10, TSPAN18, GFRA1, MYO1C, GBP1, SPINT2, CBR3, PTGER4, NFE2, SDC4, SEMA3C, VEGFC, ANXA11, TPX2, MYH9, CBLN2, HAGH, GNG12, PALLD, UGCG, PSG5, RCAN1, ADM2, CLCF1, MYOF, HAPLN3, ALDH1B1, CMKLR2, PTGER1, DSP, RASSF7, EXT1, RAB11FIP1, DKK1, BIRC5, FZD7, SEMA3F, TAGLN, CAP2, LRRC32, ZSWIM4, THBS3, CGNL1, RAB23, WDR1, RTN4, ATF5, CNTNAP1, TNFAIP1, KRT17, SFRP4, TBC1D2, WARS1, FNBP1, CXCL12, ASS1, C1GALT1, NFIB, EPSTI1, ASAP1, STRADB, JAG1, ALDH1A3, ABLIM1, MRGPRF, PNMA2, CAVIN1, ZNF668, LDLR, ATP13A2, TPM1, KRTAP2-3, IGFBP2, FSTL3, KIAA1671, BDNF, MPRIP, QPCT, TMEM47, ADIRF, NDST1, CTXN1, NPDC1, CAV1, LXN, METRNL, VCL, RGS4, WFS1, ADAMTS1, IGFBP4, EHD4, LMNB1, PEA15, ROR1, BST1, ERRFI1, SH2D4A, IGFBP7, LMOD1, MELK, ADARB1, IL6, LOX, ATP9A, PLEKHF1, CAPN2, GADD45A, FLNA, TDRD7, TRAK1, TMEM158, NAV3, DCBLD2, CRABP2, CAPNS1, CLIP3, RIMS3, KCTD20, NQO1, PCDH19, CAMK1, CFD, SSH1, LDB2, ANXA6, CXCL16, KRTAP1-3, TMEM62, NHERF1, PHLDB2, DDAH1, CORO2B, AHNAK2, KCNK2, PLEKHG4, GPX4, SVEP1, CLIC3, PLAU, TAGLN2, SERPINE1, FGF2, TGFB1I1, HBEGF, OLFML3, GYG1, ODC1, FSTL1, ALPK2, DHRS3, MYL9, CSRP1, PTPRK, SNTB1, HOXC8, NREP, NDNF, PSG3, HEG1, ADM, DCLK2, ARPC5, SLC14A1, BRINP1, CCDC81, HIF1A, BEX1, ANKRD1, TUBB4B, EPDR1, GDF5, HSPB7, ATP6V0A1, SPCS3, SYBU, GLIPR2, NTN4, AMY1B, UBE2D4, GREM1, PPP1R14A, CNN2, MSRB1, CLDN11, TPM2, ACOT1, EPHA2, FLNB, LIMS2, CYP1B1, EDN1, SRGAP1, STX12, MDK, SQOR, CAPN1, OLFML1, MICB, C1orf198, SMAD3, IER3, RARRES2, PYROXD2, IL7R, ANKRD37, SYNC, THY1, DLST, POLR2L, ADAMTS7, VCAM1, KRTAP1-1, NGF, RND3, IGFBP3, KRT18, ANKRD13A, DAPK1, INSYN1, ZYX, LEPR, PRSS12, NRG1, CCL2, OXTR, DIAPH3, DYSF, KRT81, TGM2, CEMIP, RAB32, ALDH9A1, KRT7, BCAR3, MSRB3, WASF2, UBASH3B, FBLIM1, STAT1, NUAK1, GAS6, HLA-DRA, PTX3, FCRLB, TXNRD1, NCEH1, RCAN2, GLS, PRMT1, DOCK10, TRIB3, TRPV2, CCNYL1, SDSL, ADAMTS5, AFAP1, TLN2, SLC2A6, THBS2, HIPK1, CDK5RAP2, FHL1, STC2, STAMBPL1, MFAP4, SYT11, TP53I3, FNDC1, PDLIM5, BCAS4, STAT4, VGLL3, JUP, KHDRBS3, PALM, CD248, PRR16, PSG9, AMY1A, CCDC71, GCLM, CABLES1, CTNNAL1, TST, TM4SF1, PSG4, FUCA1, CPA4, LMNA, TRAM2, MOK, KRT15, ALDH4A1, GLIPR1, PDCD1LG2, DEPP1, NRP1, HAS3, NABP1, AVEN, SLC25A4, LMCD1, SNX25, RPS6KA2, CRISPLD2, PIMREG, HSD17B6, KIAA1217, RDH5, PDE1C, PSEN2, SORT1, LTBP3, LIMA1, PGD, LSAMP, UBA7, KRT16, TEK, C11orf87, PIEZO2, WBP1L, TGFBR3, CDC42EP3, ARID5B, NEK7, GRAMD2B, EFEMP1, PEAR1, KRT34, DLC1, EPAS1, SLC43A2, SEL1L3, ADGRA2, ACTG2, CCDC50, CCN1, DAB2, TMEM200A, FHL2, CCND1, GASK1B, SH3RF1, PRKAG1, SYNPO2, ANXA1, VSIR, ERCC2, POC1A, ADGRE2, TNFRSF12A, ACTA2, GLRB, COL4A1, KIFC1, DOCK5, BDKRB1, ATP2B4, PIM1, LAMA4, PODN, DAPK3, TMEM119, GDF15, KRT19, CDH2, SLIT3, C12orf75, MAP3K7CL, ADAMTSL1, TMT1B, TNFRSF11B, ZNF664, LIF

Column: 1471-2164-14-105-S2.xlsx-downregulated_txt-Unnamed_1
Genes (507): IGFBP6, TGFBR3, MSRB3, SPINT2, SERPINB2, PRSS23, PIEZO2, CMKLR2, DCLK2, CTNNAL1, MRGPRF, AMY1B, TENT5B, RAI14, MAP3K7CL, TNFRSF11B, LYPD6B, FBLN5, VCAM1, TMEM158, TP53I11, CBLN2, DAPK1, HLA-DRA, DYSF, RAB23, HIPK1, ANXA1, CLCF1, TXNRD1, SNTB1, ARL2BP, MICB, TPM1, COL4A1, LTBP3, NRG1, FST, BDNF, PRR16, FCRLB, CGNL1, RIMS3, RAB32, LAMA4, COMMD7, ADGRE2, ACTN1, SYT11, PODN, KRT7, CAP2, MYO1B, HSD17B6, GRAMD2B, NPR3, SH3RF1, FLNC, EXT1, ATP13A2, PEA15, CAVIN1, SVEP1, RARA, METRNL, NEK7, ACOX2, ARPC5, LMOD1, EPDR1, ZYX, TRIP13, KIAA1671, DOCK5, TMEM200A, CLMP, ASAP1, ARHGAP23, RCAN2, THBS1, ADM2, KCNK2, KCTD20, MPRIP, RTN4, PDLIM5, CEMIP, GSDME, SGSH, PSG9, DEPP1, FZD7, G6PD, MYH11, HIF1A, TMEM47, FMO3, ADAMTS7, SLC14A1, CLDN11, RCAN1, GNG12, TEK, CD74, IER3, FSTL1, CAPN2, MYL9, PLEKHG4, SH2D4A, ALDH1B1, ENTPD1, HOXD12, CCNYL1, FSTL3, KLF6, PSG3, SEL1L3, NFE2, PCDH19, THBS2, PDCD1LG2, KRTAP1-3, ALDH9A1, RGS4, INSYN1, TDRD7, MFAP4, TGM2, NDNF, SUSD2, IGFBP7, VSIR, LASP1, GLRB, PSG4, CALHM5, ABLIM1, MYH9, SSH1, ADARB1, ALPK2, CAPN1, ACTG2, DOP1B, CORO2B, CXCL12, CAPNS1, OXTR, DSP, TRIOBP, NEXN, HACD1, ATP9A, BIRC5, ANXA11, COL12A1, LYPD1, CENPV, EFNB2, NQO1, ANKRD13A, ODC1, KIFC1, NDST1, DAB2, PNMA2, C12orf75, STAMBPL1, PTGER1, KCNMB1, CFD, COL14A1, ITGA3, PRC1, ATP2B4, TRIB3, TBC1D2, MSRB1, PRKAG2, KRT15, VCL, RND3, KRTAP1-5, OLFML3, ANLN, ATP6V0E2, TMT1B, PDE1C, PTX3, DBNDD2, CDK5RAP2, SEMA3F, NHERF1, TPM2, DIAPH3, LOXL4, HOXC8, MX1, WDR1, TAGLN, ADAMTS5, LDB2, ACOT1, ANKRD1, NOL12, GALNT10, SORT1, CDC42EP3, NCEH1, IL7R, DKK1, TAGLN2, CRISPLD2, DEPTOR, FNBP1, ERCC2, TRAK1, ARID5B, USP53, ADM, DLST, PIM1, KRT14, SLC43A2, LIMS2, VGLL3, PTGER4, UBASH3B, MICAL2, STC2, TM4SF1, MAP1A, WASF2, STRADB, CRIM1, NUAK1, PPP1R14A, ARNT2, RASSF7, MDK, OLFML1, SPCS3, EDN1, NABP1, TLN2, ITGA11, RBPMS2, TUBB4B, STX12, GPX4, CCDC81, TRAM2, WBP1L, IGFBP3, ZNF664, TPD52L1, IRX3, SYNPO2, CLIP3, SRGAP1, CPA4, LEPR, KHDRBS3, CCN5, CALD1, TUFT1, KLK1, HSPB7, MELK, HAS3, ADAMTS1, TP53I3, GCLM, AVEN, KRT18, MCU, RARRES2, BCAS4, DHRS3, MYO1C, GFRA1, GYG1, ADAMTSL1, C1GALT1, CD248, CLIC3, CCDC71, CAMK1, SEMA7A, FUCA1, FLOT2, NOTCH1, DDAH1, DOCK10, WFS1, SYNC, HPCAL1, GREM1, CTXN1, EPHA2, ANKRD37, KIAA1217, EPSTI1, ADIRF, TMEM62, MYOF, FZD2, UHRF1, FHL1, ACP2, COL8A2, CSRP1, SQOR, CRABP2, HEG1, THY1, SDSL, RGMB, PGD, CABLES1, DUSP14, EFEMP1, PLAAT3, NTN4, AXL, ALDH4A1, NREP, PLPP3, LXN, GADD45A, TRPV2, FGF2, ANXA6, ATF5, GAS6, SERAC1, SLC25A4, LRRC32, SEMA3C, FHOD3, TGFB1I1, ZNF668, CCN4, TMEM119, DLC1, EPAS1, CNN1, SLC2A5, TST, STAT1, TSPAN18, JUP, AFAP1, BCAR3, ATP8B1, PTPRK, DCBLD2, ERRFI1, ROR1, IGFBP4, LMNB1, CDC42EP2, PLEKHF1, EVA1A, KRTAP2-3, CYP1B1, SLIT2, SNX25, MAP6D1, LSAMP, KRT16, HAPLN3, FLNB, UBA7, CARD10, GASK1B, POLR2L, UGCG, MYL6, NRP1, GDF5, CDH2, GBP1, GLIPR1, LMNA, LDLR, CCDC50, IL6, LIF, RAB3B, ELOVL6, BASP1, CITED2, ABCC3, EHD4, PIMREG, GDF15, PXDC1, SMAD3, PYROXD2, LIMA1, POC1A, BEX1, RAB11FIP1, SYBU, AMY1A, ADAM19, STAT4, QPCT, NGF, HBEGF, CBR3, CCND1, KCTD12, PEAR1, SPDL1, CAV1, PSG5, BACE2, SPOCD1, LMCD1, ILK, RFTN1, ACTA2, PGBD3, WARS1, CNN2, ZSWIM4, GLIPR2, VEGFC, FLNA, PRKAG1, SLIT3, PLAU, EXOSC7, ADCY4, TPX2, GLS, SLC2A6, IGFBP2, THBS3, TNFAIP1, BST1, UCHL1, TLN1, COL4A2, YWHAH, NAV3, RAB5C, KRTAP1-1, AHNAK2, DNAJC7, RPS6KA2, C11orf87, MN1, FHL2, TUBB6, LOX, ADGRA2, CNTNAP1, SDC4, TGFBR2, KRT34, CCL2, ELN, NFIB, SERPINE1, PRMT1, KRT17, SYNJ2, CCN1, BDKRB1, TNFRSF12A, PALLD, C1orf198, ALDH1A3, MFAP5, ENDOD1, PLAAT4, HAGH, PHLDB2, PAWR, ABI3BP, ASS1, ARPC1B, NXN, JAG1, HAS2, PRSS12, MARCKS, CFL1, SFRP4, UBE2D4, FBLIM1, ATP6V0A1, CEP55, KRT19, PSEN2, NPDC1, RDH5, CXCL16, DAPK3, FNDC1, CLEC3B, PALM, KRT81

Column: 1471-2164-14-105-S1.xlsx-upregulated_txt-Investigated_Gene
Caption: genes typical of differentiated chondrocytes and another set typical of undifferentiated MSCs, we chose **1**  Additional file 1Genes with up-regulated expression during chondrogenic differentiation. Shown is the microarray expression data for all four donors, with mean values for chondrogenic and mesenchymal cells and the enrichment ratio as log2 transformed values  Click here for file
Genes (450): SRPX2, KIF13B, HMGB3, CDH15, ISG20, RCOR2, BCL6, PTBP3, LYPD3, ZBTB16, GLIS3, ITM2C, MT1G, ABLIM2, AKR1C4, CA9, DDIT4, SMOC2, RASL12, PRB1, PELI1, H1-0, DLX5, SNAI1, PCSK1, STEAP3, COL10A1, SAT1, KANK4, PRELP, STK26, EPYC, OSBPL5, RASIP1, OAF, CLEC3A, INSIG2, GFPT2, IRS2, RGMA, INSC, CXCL14, RASD1, MIF, CST3, FMOD, ERF, MGST1, MMP7, FZD9, TF, EDNRA, TOX2, SGIP1, RGCC, ITGA10, RHBDL3, SLC6A8, SEPTIN5, LEF1, FKBP5, SMAD6, IFI44L, IL11, TENT5A, SCIN, TNFSF11, EYA2, SLN, ATP1B1, EEF1A2, FURIN, PRB2, HCFC1R1, LDLRAD3, NMB, TIMP4, BMP2, GYG2, LPAR4, PITPNC1, DAAM2, PGF, SLC25A37, HMOX1, SRPX, ROPN1, RIPOR2, TYRO3, ATP1A1, GEM, NT5DC2, SPP1, GPC4, CXCL13, NIM1K, APCDD1L, GSN, ITGA9, NFKBIA, GSTO2, FBLN2, CRTAC1, ABLIM3, RGS2, CNMD, ANKRD6, BTG2, CHI3L2, ARHGAP44, P4HA2, LAMA2, TMEM54, PLXNB1, TNFAIP6, COXFA4L2, CLXN, MAOA, SLC13A5, SAP30, CA12, HS3ST2, COL11A2, TMEM45A, MCOLN2, SEC14L2, TBX2, SERPINA3, C3orf70, HEY1, SFRP1, TUBA4A, RNF144A, PMP2, PTPRN, IL13RA1, ID1, MARCHF3, ALDOC, COMP, MATN3, CIMAP1D, CRYGS, PPA1, PYGL, HADH, PPP1CB, GFOD1, PDPN, S100A13, ZNF395, SLAMF9, CTSK, ITPR1, DIPK1C, SOX8, MT1M, TACSTD2, DBNDD1, FRZB, CHST1, TPST1, SLC26A6, OSBPL10, ATP8B4, DNAJC12, CMTM8, MT1E, GMNN, RNF145, TSKU, CPE, SHISA2, MMP13, TIPE3, SPRY4, CYP27C1, ABTB3, SMIM5, FGFBP2, PRICKLE2, FN1, PDE4B, CD9, SLIRP, KCNN4, ADK, COL9A2, MATN4, PHLDA1, SHC4, SPAG9, ITPKA, AMD1, TRPV4, GNG2, GCHFR, FLVCR2, PNCK, GRAMD2A, SH3KBP1, SERPINA5, SPRY1, SFR1, CHST3, MGP, TUBB3, FKBP11, KLF15, COL2A1, OLAH, TMEM208, FMNL3, SLC44A1, GALNT15, NKX3-2, GPHRB, HEY2, RBP4, TRPS1, SOX9, TUBB2B, JADE2, ABTB2, MYLIP, SCRG1, FOXQ1, TMEM216, TNFRSF21, MALL, SINHCAF, CNPY2, CIDEC, DPT, PLEKHS1, SLC29A1, CSPG4, UCN2, TYMP, HAPLN1, TRO, MTSS1, GLDN, FAM43A, SMOX, ZNF385D, TSC22D3, SPAG4, A4GALT, ODAM, RAB31, KLHL21, CITED4, PDK4, MRPL36, ROS1, RTKN, IL18R1, FABP5, KAZALD1, MT1F, PCOLCE2, NAV2, COLGALT2, APOL2, TSC22D1, TCTN1, SLC35B2, RGS16, RAB4B, CRLF1, RINL, SOBP, MT1X, POMT2, CYP26B1, DNER, GPAM, ANKRD10, SCARB1, FOXD2, FGFRL1, PTGES, ADORA2B, RASL11B, FAH, PLTP, NOG, CD109, PLXDC2, CYTL1, ACAN, ID3, TMEM100, C1QTNF3, HILPDA, IL1R1, PDK3, PTGER2, DIO2, GPHRA, NES, F12, SMAD9, RABAC1, C5orf15, ANG, NOTUM, AOC2, OSR1, CSGALNACT1, GNG7, PPP1R14C, COX17, DCLK1, MAFB, RXRA, GHR, JPH3, A2M, S100P, PFKFB4, INAFM1, MT1A, TMEM59L, FZD8, CHD9, MXRA5, IBSP, CRYAB, GPAT3, HOMER2, KLF13, EFNA1, SEZ6L2, COL18A1, ITPR2, PLCD1, ITM2B, FAM162A, MAMDC2, SLC35F2, MAP3K4, PMP22, BCKDHA, PLPP1, CENPP, AKR1C2, GLA, FAM180A, PFKFB3, EXTL1, ZNF385B, WDR86, PRR4, FUT4, LRP4, FYN, CMTM4, CA2, COL11A1, SPTSSA, CHCHD10, FGFR3, SCD, RFTN2, GPX3, ALDH6A1, ZNF462, GPX7, AKAP13, ARHGEF6, DUSP23, SOCS2, TBX3, PIK3R1, ZNF385A, SPARCL1, KYNU, ANGPTL4, MMD, ACKR2, WIPF1, ITIH6, IVNS1ABP, APOE, BAMBI, FOXO1, PDGFRL, SMAD7, CAMK2N1, TMEM205, HSD11B1, BEND5, CHAD, MC1R, CHST6, NR4A2, SP7, HS3ST3A1, JUNB, TNFRSF19, YPEL2, WNT11, MYC, FGF11, BIRC2, NGEF, ATOH8, RASD2, PAPSS2, SLC22A17, ANGPTL2, ABCA1, GAS1, MEF2C, ANGPTL7, TRIM2, TMEM154, POPDC3, SEMA4B, BCAT1, PSD4, CRADD, TRIM47, CYP27A1, PID1, APOD, SNAI2, MACROD1, GPRC5C, CBFB, OMD, ANGPTL5, KCNS1, KDSR, NINJ2, OGN, C1orf21, EEF2K, COL7A1, CHN1, IGFBP5, MSX1, CCND2, ARHGEF19, CA5B, FGFR4, PMEPA1, S100A1

Column: 1471-2164-14-105-S1.xlsx-upregulated_txt-Unnamed_1
Genes (445): FUT4, MTSS1, SCO2, BCAT1, PGF, PTGER2, MAOA, MAFB, PTGES, CHAD, CRLF1, SLC44A1, LPAR4, ARHGAP44, SCARB1, SOCS2, MATN4, SPAG4, HS3ST2, CLXN, OLAH, TBX2, CNMD, MGST1, ABTB2, RGMA, HEY1, HCFC1R1, ABLIM3, MC1R, SHISA2, CITED4, TMEM59L, FZD8, SEZ6L2, OMD, TRO, ANGPTL5, PMEPA1, ITPR2, DUSP23, EDNRA, INSIG2, EYA2, LRP4, CLEC3A, STEAP3, GPC4, ANKRD10, INAFM1, PIK3R1, IL18R1, KDSR, SFR1, NFKBIA, RGS2, WIPF1, CXCL13, IRS2, PCOLCE2, CA5B, SERPINA3, PPA1, SAT1, BIRC2, FMOD, SLIRP, JPH3, CHI3L2, PDK4, KLF13, GNG7, NOTUM, ITPR1, TMEM100, MMP7, NGEF, ERF, TIPE3, ANKRD6, PMP2, CD9, TBX3, ATP8B4, DAAM2, S100P, GLA, FOXQ1, SPARCL1, ABLIM2, C1orf21, EEF2K, FAM180A, A2M, PNCK, PLPP1, TMEM216, SMAD7, CNPY2, JADE2, PDPN, ITM2B, TUBB2B, PELI1, AKAP13, APOE, HOMER2, FGFRL1, RAB4B, S100A1, MGP, EFNA1, PSD4, PYGL, MT1E, IGFBP5, PDK3, SP7, MACROD1, RABAC1, TNFAIP6, SLC35B2, AOC2, GPX7, RASD1, APOL2, DIO2, FKBP11, ATP1B1, SCIN, MAMDC2, TRPV4, RFTN2, PRB1, C1QTNF3, BCL6, APCDD1L, SLAMF9, GSTO2, SGIP1, TNFRSF21, MMP13, GEM, SOX8, ABCA1, DLX5, DNAJC12, RCOR2, H1-0, CBFB, DDIT4, MMP28, TSKU, CYP27A1, EPYC, UCN2, SAP30, MRPL36, IL13RA1, DNER, RIPOR2, SNAI2, ISG20, ANGPTL4, HAPLN1, COL11A2, HADH, PFKFB4, POMT2, BEND5, KIF13B, CHST3, INSC, MIF, CRTAC1, CRADD, PAPSS2, OSR1, MSX1, TSC22D1, CHST6, ZNF385D, KANK4, ATP1A1, SRPX2, FGFBP2, ANGPTL7, GSN, TIMP4, F12, MT1M, ZNF395, YPEL2, TPST1, ITIH6, SMAD6, RTKN, GPX3, SLC29A1, GYG2, GPAM, TRIM47, TRIM2, ID1, FYN, OSBPL10, NKX3-2, CTSK, HS3ST3A1, BMP2, GPHRB, FGFR4, TUBA4A, CHCHD10, KCNS1, WDR86, RASIP1, TMEM54, COLGALT2, ACAN, OAF, GMNN, PCSK1, SPAG9, COX17, SINHCAF, NR4A2, SMIM5, HEY2, CA12, FGFR3, RNF144A, NAV2, CRYGS, RINL, PTBP3, MEF2C, SLN, NOG, FAH, RGS16, PITPNC1, PLXNB1, PLCD1, FMNL3, LYPD3, CHD9, ITM2C, RAB31, MCOLN2, ATOH8, ALDOC, RBP4, SH3KBP1, TYMP, SCRG1, SEMA4B, CCND2, S100A13, RXRA, CPE, ROS1, GALNT15, FRZB, HILPDA, TMEM154, PRELP, ABTB3, GLDN, ODAM, CRYAB, SNAI1, AKR1C2, PLEKHS1, COL2A1, OGN, NES, FABP5, MT1G, TACSTD2, MMD, TOX2, TMEM45A, FBLN2, RASL12, IL1R1, PTPRN, IBSP, KAZALD1, SHC4, TSC22D3, HMGB3, PPP1R14C, ITGA9, SLC26A6, ANGPTL2, GCHFR, PHLDA1, FOXO1, LAMA2, PMP22, FZD9, CYTL1, TNFRSF19, PRICKLE2, PLTP, TNFSF11, PRB2, CHST1, SOX9, KCNN4, CST3, RASL11B, SFRP1, JUNB, ROPN1, ITGA10, ZNF462, RASD2, ZBTB16, CENPP, CA2, MXRA5, KLHL21, GRAMD2A, SPRY1, SLC25A37, SRPX, GHR, COL18A1, MALL, RNF145, RHBDL3, ALDH6A1, GLIS3, WNT11, NINJ2, POPDC3, KLF15, FURIN, FKBP5, CHN1, MT1A, COL10A1, MATN3, LEF1, MT1F, GFPT2, MYC, CMTM4, SEC14L2, DBNDD1, TRPS1, FAM162A, SERPINA5, ARHGEF6, COL7A1, PID1, EXTL1, NT5DC2, SPP1, CYP26B1, LDLRAD3, ZNF385B, PPP1CB, HSD11B1, FOXD2, P4HA2, ADK, DCLK1, A4GALT, TMEM208, PFKFB3, IVNS1ABP, AMD1, SMOX, SOBP, BAMBI, CSGALNACT1, SLC6A8, SPTSSA, GNG2, KYNU, CIDEC, ANG, COMP, OSBPL5, ITPKA, CYP27C1, TF, CAMK2N1, DIPK1C, SMOC2, SPON1, CIMAP1D, CA9, ID3, SMAD9, ADORA2B, EEF1A2, PDE4B, MYLIP, COL9A2, TENT5A, ARHGEF19, CDH15, GPRC5C, PDGFRL, SLC22A17, SLC13A5, CSPG4, MAP3K4, C3orf70, GPHRA, AKR1C4, NMB, CD109, SCD, FN1, PRR4, APOD, IL11, TCTN1, COL11A1, MT1X, DPT, BCKDHA, HMOX1, GAS1, TMEM205, SPRY4, C5orf15, RGCC, COXFA4L2, FAM43A, CMTM8, SLC35F2, GFOD1, TYRO3, IFI44L, PLXDC2, CXCL14, FGF11, ZNF385A, BTG2

Column: 1471-2164-14-105-S8.xlsx-Sheet1-Associated_gene
Caption: and enhancer regions. Active enhancers are known to be marked by H3K4me1 and H3K27ac [27,2**8**]  Additional file 8Genes which have a change in expression combined with a change in the level of H3K4me1 with in 50 kb of the TSS. Shown is gene identification and localization with expression values followed by the values for H3K4me1 marking where this is significantly changed in nearby 500 bp bins. In addition the gene expression for the associated genes is given as mean values for the three investigated donors  Click here for file
Genes (255): RAI14, UGCG, ITGB2, SPARCL1, SMAD3, CHI3L2, COL9A2, LMOD1, RFTN1, MYOF, MYL9, INSC, MATN3, DIO2, SLIT3, CNTNAP1, SPON1, SRPX, PDE5A, RGS2, CCL2, FGFBP2, PLEKHS1, MGP, STAT4, FHL1, RDH5, LIMS2, KRTAP1-5, TBC1D2, COLGALT2, LOXL4, IER3, OLAH, SHC4, MT1F, SMOC2, FLNC, PCOLCE2, LDLR, NRP1, MYH11, NPR3, PPP1R14C, ACTG2, MATN4, RCOR2, CRISPLD2, LEF1, ATP1B1, TAGLN, CEMIP, IBSP, KIF13B, ALPK2, CYP1B1, LAMA2, TYRO3, FKBP5, ABCA1, PSG3, ALDOC, TNFRSF11B, CDC42EP3, RASD1, PRR4, RAB4B, TPM1, ELN, LEPR, TIMP4, COMP, FRZB, CXCL12, COL11A1, C1orf198, COXFA4L2, EFEMP1, OMD, CA5B, ANKRD1, ALDH1B1, PTX3, KRT7, EPYC, DPT, TNFAIP6, HSPB7, GLIPR1, SAT1, MAOA, ANGPTL2, SERPINA3, NMB, PRELP, EFNA1, TMEM59L, CAP2, FAM162A, GNG2, SCIN, COL11A2, C1QTNF3, FOXO1, PSG9, FLG, ACAN, FNDC1, STC2, PFKFB4, CRABP2, AFAP1, DNAJC12, KRT18, RCAN1, PPP1R14A, IL6, NTN4, TPST1, CD248, CITED2, SYNC, DDAH1, ZNF385B, HEG1, SLAMF9, PRSS23, RNF144A, THBS1, PITPNC1, COL4A1, IGFBP6, MAP3K7CL, NDST1, ITGA10, APOD, EVA1A, LIMA1, MMP28, LRRC32, ANKRD6, RGS4, PDPN, MFAP5, CNN2, DLX5, ITGA11, KCNMB1, HEY1, S100A1, CALD1, KANK4, OAF, RASL11B, HSD11B1, SOCS2, EPAS1, PLAAT3, THBS2, PSG5, MMP7, RARRES2, FZD8, DBNDD1, FOXQ1, FABP5, ADAMTS1, TGM2, CRLF1, UBASH3B, VCAM1, EFNB2, CSRP1, SP7, COL2A1, ACTA2, BST1, MAMDC2, HS3ST3A1, CD109, IGFBP2, DAB2, MT1X, SOX8, RGCC, FMOD, FGFR3, SLC35F2, MAFB, GRAMD2A, SLC14A1, TMEM100, ARHGEF19, GLDN, COL10A1, CRYGS, SVEP1, SLC13A5, CPA4, PAPSS2, TENT5B, CRIM1, COL9A3, NGF, PMEPA1, KCTD20, EEF1A2, SCRG1, PGF, OXTR, EXT1, TIPE3, KCTD12, PODN, WDR86, RFTN2, KCNK2, SPP1, DEPTOR, SLC22A17, CHST6, CAV1, CA9, ZBTB16, KRT34, PEA15, CHAD, ID1, CXCL13, CHST1, PLAU, APCDD1L, TUFT1, FHL2, SOX9, S100P, VGLL3, A2M, BMP2, ARHGAP44, ATP6V0E2, SPOCD1, ANGPTL7, VSIR, CCN5, LRP4, PAMR1, GAS6, ADCY4, CDC42EP2, STAT1, COL7A1, KRT19, TSC22D3, SEMA3C

Column: 1471-2164-14-105-S8.xlsx-Sheet1-Unnamed_1
Genes (256): TNFAIP6, SRPX, EPAS1, FRZB, LDLR, COL2A1, NDST1, FGFBP2, ALPK2, RGS2, RASD1, GAS6, UGCG, HSPB7, MYH11, IL6, LAMA2, CYP1B1, MATN3, TIMP4, SOCS2, STC2, KIF13B, UBASH3B, ELN, KRT7, MARCHF4, LIMS2, RAB4B, GLDN, ATP6V0E2, CA5B, FOXO1, COMP, APCDD1L, SLC35F2, FOXQ1, ATP1B1, ABCA1, CRABP2, HEG1, CCL2, EFEMP1, IGFBP6, ACAN, EFNA1, C1orf198, DDAH1, NMB, PSG5, COL7A1, COXFA4L2, DPT, STAT4, SLAMF9, BMP2, NIM1K, MMP7, ANKRD1, MYL9, LIMA1, ANGPTL7, MAFB, SCIN, SYNC, ALDH1B1, SEMA3C, KRT34, RASL11B, SPOCD1, RCOR2, PLAU, ACTG2, CHAD, ANGPTL2, IER3, DAB2, SERPINA3, SLC22A17, PDPN, HEY1, RCAN1, STAT1, ITGB2, FGFR3, PPP1R14C, RGCC, PCOLCE2, FHL2, CNN2, CDC42EP2, IGFBP2, COL9A2, TNFRSF11B, CPA4, CNTNAP1, KCTD12, PPP1R14A, A2M, CD109, TENT5B, ANKRD6, EVA1A, MAOA, SOX9, GNG2, LMOD1, MGP, COLGALT2, FABP5, RFTN2, OXTR, AFAP1, PSG3, RARRES2, PFKFB4, MT1F, GLIPR1, PRR4, SHC4, PAPSS2, RDH5, SMAD3, PLEKHS1, CXCL13, CITED2, LEF1, TPST1, C1QTNF3, ZBTB16, COL10A1, IBSP, FZD8, LRP4, TIPE3, HS3ST3A1, KCNMB1, SMOC2, SLIT3, TPM1, CRLF1, FMOD, DBNDD1, ARHGAP44, MT1X, KRT18, VSIR, MAMDC2, ITGA11, EFNB2, OMD, PEA15, CHI3L2, CA9, THBS2, TGM2, DNAJC12, RGS4, DIO2, CAV1, CRIM1, SLC13A5, PITPNC1, KANK4, PSG9, NRP1, FHL1, CSRP1, COL9A3, TAGLN, MATN4, ARHGEF19, HSD11B1, PDE5A, NPR3, COL4A1, THBS1, TMEM100, ACTA2, ZNF385B, TSC22D3, SVEP1, NTN4, OAF, PMEPA1, APOD, KCNK2, PGF, EXT1, CALD1, KRTAP1-5, NGF, BST1, SPARCL1, CDC42EP3, S100A1, CAP2, CHST6, CHST1, CRYGS, FAM162A, PODN, EEF1A2, ITGA10, RFTN1, PRELP, CD248, VCAM1, ADAMTS1, FKBP5, KRT19, SPP1, TUFT1, TYRO3, LOXL4, INSC, LEPR, BRINP1, FLG, KCTD20, DLX5, PTX3, S100P, RNF144A, EPYC, OLAH, MYOF, ID1, ALDOC, SAT1, PAMR1, COL11A1, ADCY4, GRAMD2A, SLC14A1, SOX8, FNDC1, MFAP5, TMEM59L, CCN5, FLNC, PLAAT3, MAP3K7CL, WDR86, PRSS23, SP7, CRISPLD2, SCRG1, CEMIP, CXCL12, DEPTOR, LRRC32, TBC1D2, VGLL3, COL11A2, RAI14

Column: 1471-2164-14-105-S9.xlsx-Sheet1-Associated_gene
Caption: a 50 kb area is given as Additional file 8 (H3K4me1) and Additional file **9**  Additional file 9Genes which have a change in expression combined with a change in the level of H3K27Ac with in 50 kb of the TSS. Shown is gene identification and localization with expression values followed by the values for H3K27Ac marking where this is significantly changed in nearby 500 bp bins. In addition the gene expression for the associated genes is given as mean values for the three investigated donors  Click here for file
Genes (236): FHL1, RCOR2, TYRO3, EFEMP1, ACTG2, TSC22D3, GLDN, KCNK2, EXT1, IGFBP6, HSPB7, CA9, SPP1, CSRP1, ANGPTL7, LOXL4, UBASH3B, HEG1, VCAM1, SOCS2, SLC13A5, COL10A1, TIMP4, TIPE3, LIMA1, RNF144A, FKBP5, FLG, RARRES2, COL7A1, PITPNC1, PLAU, CRIM1, ITGB2, NPR3, FGFBP2, KRT18, ANKRD1, OMD, SPON1, FGFR3, ADAMTS1, KRT34, SEMA3C, ACTA2, OAF, PODN, C11orf87, RGS4, LRP4, SPOCD1, PPP1R14A, ANGPTL2, CDC42EP3, CCN5, RAI14, MAOA, ELN, APOD, CPA4, GRAMD2A, DPT, ABCA1, TGM2, NTN4, DNAJC12, MGP, MYH11, PPP1R14C, MFAP5, STC2, FNDC1, SP7, STAT1, PDE5A, MATN3, COL2A1, RAB4B, PLEKHS1, CAV1, ARHGEF19, TENT5B, SVEP1, CRLF1, COL9A2, SOX8, PTX3, LEPR, CHST1, GAS6, CA5B, PSG3, CRYGS, SPARCL1, C1orf198, RFTN2, SRPX, S100A1, CRABP2, FHL2, MYOF, MT1X, PAPSS2, SERPINA3, CXCL13, VSIR, ACAN, PAMR1, ZNF385B, DDAH1, SLAMF9, MATN4, RFTN1, LDLR, BST1, TMEM100, PRELP, CNN2, IER3, CITED2, CXCL12, TAGLN, TRIB3, DIO2, AFAP1, IBSP, COLGALT2, SLC35F2, THBS2, FMOD, CD109, ZBTB16, CAP2, SLIT3, GNG2, ALDH1B1, ATP1B1, INSC, PRSS23, IL6, TMEM59L, NGF, CD248, SOX9, SHC4, PMEPA1, KANK4, MYL9, NRP1, TPM1, PCOLCE2, FOXQ1, ID1, TNFAIP6, MAMDC2, DLX5, C1QTNF3, MMP28, HSD11B1, HS3ST3A1, EPAS1, LAMA2, FABP5, DEPTOR, NDST1, SYNC, SCRG1, ITGA11, THBS1, CALD1, KCTD20, DBNDD1, COL11A1, S100P, APCDD1L, FZD8, STAT4, RASD1, CHI3L2, SLC22A17, FOXO1, SMAD3, TBC1D2, ITGA10, LEF1, ALPK2, SMOC2, CNN1, CEMIP, PLAAT3, ADCY4, COMP, CYP1B1, TUFT1, TNFRSF11B, CRISPLD2, RDH5, RGS2, EPYC, SCIN, PDPN, RCAN1, COL4A1, EVA1A, ANKRD6, UGCG, KRTAP1-5, CXCL14, PSG9, IGFBP2, NMB, TPST1, VGLL3, PEA15, KRT7, SAT1, KIF13B, RASL11B, LMOD1, PSG5, WDR86, FLNC, CDC42EP2, SLC14A1, KCTD12, COL11A2, DAB2, ARHGAP44, EFNA1, PRR4, MAP3K7CL, COL9A3, HEY1, PMP2, CCL2, MMP7

Column: 1471-2164-14-105-S9.xlsx-Sheet1-Unnamed_1
Genes (236): PLAAT3, SRPX, CHST1, ANGPTL2, LRP4, TPST1, ITGA10, CSRP1, FOXO1, DDAH1, TENT5B, RDH5, SOX8, EPAS1, RAI14, PAPSS2, ANKRD6, RFTN2, SLC35F2, CALD1, CCL2, KIF13B, PCOLCE2, FHL2, CXCL13, SERPINA3, EVA1A, CD109, CRABP2, HS3ST3A1, COL10A1, HSD11B1, RCAN1, CCN5, TUFT1, GAS6, HEY1, EXT1, APOD, S100A1, MAP3K7CL, OAF, CAP2, THBS1, MATN4, MT1X, NGF, COL7A1, DNAJC12, MYH11, FLNC, SOCS2, COL4A1, CHI3L2, EPYC, SPP1, ARHGAP44, TIPE3, RAB4B, FNDC1, DBNDD1, ANGPTL7, CRISPLD2, SHC4, CEMIP, MYL9, ACTA2, RCOR2, LAMA2, PEA15, PMP2, GNG2, AFAP1, CRYGS, SMOC2, COMP, ARHGEF19, VCAM1, SCRG1, C11orf87, NRP1, HEG1, COL9A2, ALPK2, SLIT3, OMD, RASD1, MAMDC2, ALDH1B1, ZBTB16, RASL11B, CYP1B1, IER3, CITED2, SP7, SYNC, EFNA1, ADAMTS1, CDC42EP3, MARCHF4, TBC1D2, NDST1, CRLF1, LEF1, ITGB2, IGFBP2, MMP7, COL2A1, KCNK2, IBSP, SLC14A1, CNN2, GLDN, SPOCD1, PITPNC1, RGS4, STAT1, C1orf198, TRIB3, PDPN, CXCL12, PODN, HSPB7, LIMA1, MGP, LMOD1, VSIR, FKBP5, MYOF, LDLR, C1QTNF3, SVEP1, FHL1, FGFBP2, RARRES2, PAMR1, DAB2, DEPTOR, DIO2, S100P, UGCG, TGM2, FZD8, PSG9, FABP5, SLC13A5, SLC22A17, FLG, KANK4, TIMP4, KRT18, ADCY4, GRAMD2A, ZNF385B, SCIN, PDE5A, PLAU, VGLL3, PMEPA1, ITGA11, DLX5, FGFR3, KRT34, PTX3, LEPR, ACTG2, KCTD20, ID1, ABCA1, RNF144A, THBS2, BST1, WDR86, NPR3, TNFRSF11B, ATP1B1, FOXQ1, KRTAP1-5, MFAP5, TAGLN, PPP1R14A, CPA4, NTN4, ACAN, COLGALT2, TMEM59L, CA5B, TPM1, SMAD3, PLEKHS1, CD248, LOXL4, STAT4, SAT1, SLAMF9, TYRO3, NMB, TSC22D3, SPARCL1, MATN3, FMOD, IGFBP6, UBASH3B, DPT, PSG3, CRIM1, CA9, MAOA, CXCL14, ELN, INSC, SOX9, CAV1, COL11A1, PRELP, KRT7, APCDD1L, SEMA3C, TMEM100, KCTD12, PRR4, RFTN1, PPP1R14C, ANKRD1, COL11A2, STC2, PSG5, CDC42EP2, NIM1K, EFEMP1, IL6, COL9A3, TNFAIP6, PRSS23, CNN1, RGS2
